Paper: PMC8104391
Gene lists read by software from the paper's tables and supplementary files (Rummagene). Names were converted to human gene symbols, whatever the organism studied; row order is not kept.

Column: pone.0250013.s001.docx-1-Gene
Caption: **S1 File**  (DOCX)  Click here for additional data file
Genes (7): FGF2, GAPDH, SMAD2, SMURF1, TGFBR2, UBE2H, UBE4A
